Source: Rummagene, which extracts columns of genes from supplementary tables. Genes are given as human symbols even where the study used another organism, and not in the table's order.

Genes (1802): AAAS AAMP AARS1 AARS2 AASDHPPT AATF ABCB7 ABCD3 ABCE1 ABCF1 ABCF2 ABHD10 ACAA1 ACAA2 ACAD9 ACADM ACADVL ACAP2 ACAT1 ACAT2 ACBD3 ACIN1 ACLY ACO2 ACOT1 ACOT7 ACOT9 ACP1 ACP2 ACSL3 ACTA2 ACTB ACTBL2 ACTL6B ACTN1 ACTN3 ACTN4 ACTR1A ACTR3 ADAR ADH5 ADNP AFDN AFG3L2 AGL AHCTF1 AHCY AHSA1 AIFM1 AIMP1 AIP AK2 AK3 AK4 AKAP12 AKAP8L AKR1B1 AKR7A2 ALB ALDH18A1 ALDH1B1 ALDH1L2 ALDH2 ALDH7A1 ALDOA ALDOC ALG1 ALG5 ALG6 ALKBH5 ALYREF ANP32A ANP32B ANP32E ANXA11 ANXA2 ANXA4 ANXA5 ANXA6 ANXA7 AP1B1 AP2B1 AP2M1 AP2S1 AP3D1 APEX1 API5 APMAP APOO APRT ARCN1 ARF4 ARFGAP3 ARHGDIA ARHGEF1 ARIH1 ARL6IP1 ARL6IP5 ARL8B ARMCX3 ARPC1A ARPC2 ARPC3 ARPC4-TTLL3 ARPC5 ARRB1 ASMTL ASNS ATAD3B ATAD3C ATG9A ATIC ATP12A ATP1A1 ATP1A3 ATP1B3 ATP2A2 ATP2B1 ATP2B4 ATP4A ATP5F1A ATP5F1B ATP5F1C ATP5F1D ATP5IF1 ATP5ME ATP5MF ATP5MG ATP5MK ATP5PB ATP5PD ATP5PF ATP5PO ATP6V1A ATP6V1B2 ATP6V1E1 ATP6V1H ATRX ATXN10 ATXN2 ATXN2L BAG2 BAG3 BAG6 BANF1 BASP1 BAZ1B BCAP31 BCAS2 BCKDHB BCLAF1 BCS1L BICDL1 BID BLMH BLVRA BOP1 BPI BPIFA3 BPNT1 BRD2 BRD4 BRI3BP BRIX1 BRPF1 BRSK2 BSG BTF3 BTF3L4 BUB3 BUD31 BYSL BZW1 C11orf98 C12orf43 C12orf57 C1QBP C1orf146 C1orf35 C3 C8orf33 CA2 CACTIN CACYBP CAD CADM1 CALM3 CALR CALU CAND1 CANX CAP1 CAPNS1 CAPZA1 CAPZA2 CAPZB CARM1 CARS1 CASC3 CAT CBR1 CBR3 CBS CBX1 CBX3 CBX5 CCAR2 CCDC124 CCDC47 CCDC51 CCNT1 CCT2 CCT3 CCT4 CCT5 CCT6A CCT7 CCT8 CD2BP2 CD59 CD81 CD9 CDC123 CDC23 CDC37 CDC42 CDC5L CDC73 CDCA5 CDH2 CDK11B CDK5RAP3 CDKN2A CELF1 CELF2 CENPV CEP152 CEP170 CFL1 CHAF1B CHAMP1 CHCHD2 CHCHD3 CHCHD6 CHD4 CHD9 CHERP CHMP2B CHMP4B CHRAC1 CHTOP CIRBP CISD2 CKAP4 CKAP5 CKB CKMT1B CLASP1 CLGN CLIC1 CLIC4 CLINT1 CLK3 CLNS1A CLPB CLPP CLTC CMAS CMPK1 CNBP CNPY2 COA3 COA6 COA7 COBLL1 COMT COPA COPB1 COPB2 COPG1 COPS3 COPS4 COPZ1 CORO1C CORO7-PAM16 COX4I1 COX5A COX5B COX6B1 COX6C COX7A2 COX7A2L COX7C CPN2 CPNE3 CPOX CPSF6 CPSF7 CPT1A CPT2 CRYGC CS CSE1L CSNK2A1 CSNK2A2 CSNK2B CSTF2 CTBP1 CTCF CTH CTNNA1 CTNNB1 CTNND1 CTPS1 CTSD CTTN CUL2 CUL4B CUTA CUX1 CUX2 CWC27 CYB5A CYB5R3 CYC1 CYCS CYFIP1 DAD1 DAP3 DARS1 DARS2 DAZAP1 DBNL DCTN1 DCTN2 DCTPP1 DDB1 DDOST DDT DDX1 DDX17 DDX18 DDX20 DDX21 DDX24 DDX27 DDX39A DDX3X DDX41 DDX42 DDX46 DDX47 DDX49 DDX5 DDX54 DDX6 DEK DES DFFA DHCR7 DHFR DHRS4 DHTKD1 DHX15 DHX16 DHX30 DHX8 DHX9 DIABLO DIAPH1 DIS3 DKC1 DLAT DLD DLK1 DLST DMAP1 DNAAF4 DNAH9 DNAJA2 DNAJB1 DNAJC10 DNAJC11 DNAJC12 DNAJC19 DNAJC8 DNAJC9 DNM1 DNM1L DNPEP DNTTIP2 DPM3 DPY30 DR1 DRAP1 DRG1 DSG2 DTD1 DTYMK DUT DYNC1H1 DYNC1I2 DYNLL1 DYNLRB1 DYNLRB2 DYNLT1 EBNA1BP2 ECH1 ECHS1 ECI1 ECPAS ECSIT EDC4 EEA1 EEF1A1 EEF1A2 EEF1B2 EEF1D EEF1G EEF2 EFTUD2 EIF2A EIF2D EIF2S1 EIF2S2 EIF2S3 EIF3B EIF3C EIF3D EIF3E EIF3F EIF3H EIF3I EIF3J EIF3K EIF4A1 EIF4A2 EIF4A3 EIF4B EIF4E EIF4E2 EIF4G1 EIF4H EIF5 EIF5A EIF5B EIF6 ELAVL1 ELOA ELOC EMC1 EMC2 EMD EMG1 ENAH ENO1 ENO2 ENO3 ENSA ENY2 EPB41L2 EPB41L3 EPHX1 EPPK1 EPRS1 ERH ERLEC1 ERLIN1 ERLIN2 ERP29 ERP44 ESD ESF1 ESYT1 ETF1 ETFA ETFB ETFDH EWSR1 EXD2 EXO1 EXOG EXOSC1 EXOSC10 EXOSC2 EXOSC5 EXOSC6 EXOSC8 EZR F11R FAF2 FAH FAM149B1 FAM162A FAM47A FAM50A FARSA FARSB FASN FAU FBL FDPS FDXR FECH FEN1 FERMT2 FH FHL1 FIP1L1 FKBP1A FKBP3 FKBP4 FKBP5 FKBP8 FLNA FLNB FLOT1 FLOT2 FMC1-LUC7L2 FMR1 FNBP4 FOXK1 FSCN1 FTSJ3 FUBP1 FUBP3 FUS FXR1 FXR2 G3BP1 G3BP2 G6PD GABARAPL2 GANAB GAPDH GART GATAD1 GATAD2A GATAD2B GCA GCN1 GDI1 GDI2 GEMIN2 GET3 GFPT1 GFPT2 GGH GIGYF2 GK GLG1 GLI1 GLMN GLO1 GLOD4 GLUD1 GMPR2 GMPS GNA13 GNAI1 GNAI3 GNAS GNB1 GNB2 GNL2 GNL3 GNS GOLGA2 GOLGA6L2 GOLIM4 GOT1 GOT2 GPD2 GPI GPRIN1 GPS1 GPX1 GRHPR GRPEL1 GSN GSPT1 GSTM3 GSTO1 GSTP1 GTF2F1 GTF2F2 GTF2I GTF3C5 GTPBP1 GTPBP4 H1-0 H1-10 H1-4 H1-6 H2AC21 H2AC25 H2AX H2AZ2 H2BC11 H3-3B H3-7 H3C12 H3C13 H4C16 HACD3 HACL2 HADH HADHA HADHB HARS1 HAX1 HBS1L HCFC1 HDAC2 HDDC2 HDGF HDGFL2 HDHD5 HDLBP HEATR1 HEXB HIBADH HIBCH HINT1 HINT2 HIRIP3 HMBS HMGA1 HMGA2 HMGB1 HMGB2 HMGB3 HMGN1 HMGN2 HMGN5 HMGXB4 HMOX1 HMOX2 HNRNPA0 HNRNPA1 HNRNPA2B1 HNRNPA3 HNRNPAB HNRNPC HNRNPD HNRNPDL HNRNPF HNRNPH1 HNRNPH2 HNRNPH3 HNRNPK HNRNPL HNRNPLL HNRNPM HNRNPR HNRNPU HNRNPUL1 HNRNPUL2 HOOK1 HP1BP3 HPRT1 HPS3 HSD17B10 HSD17B11 HSD17B12 HSD17B4 HSP90AA1 HSP90AB1 HSP90B1 HSPA14 HSPA1A HSPA1B HSPA4 HSPA4L HSPA5 HSPA6 HSPA8 HSPA9 HSPD1 HSPE1 HSPE1-MOB4 HSPH1 HTATSF1 HUWE1 HYOU1 HYPK IARS1 IARS2 IBTK ICAM5 IDH2 IDH3A IDH3B IDH3G IGF2BP1 IGF2BP2 IGF2BP3 IK ILF3 ILKAP IMMT IMP3 IMPDH2 IPO4 IPO5 IPO7 IPO9 IQGAP1 IRS4 ISOC1 ISOC2 IST1 ISYNA1 ITPA JAGN1 JPT1 JUN JUP KARS1 KCTD12 KHSRP KIF22 KIF2A KIF4A KIF5B KMT2A KPNA2 KPNA4 KPNA6 KPNB1 KRT1 KRT18 KRT8 KRT84 KTN1 KYAT3 L2HGDH LAMP2 LAMTOR1 LANCL1 LAP3 LARP1 LARP4 LARP4B LARP7 LARS1 LAS1L LBR LDB2 LDHA LDHAL6A LDHAL6B LDHB LEO1 LETM1 LIG3 LIN28B LIN7A LMNA LMNB1 LMNB2 LOC102724023 LOC102724159 LONP1 LRBA LRPPRC LRRC1 LRRC47 LRRC59 LRRCC1 LRWD1 LSM2 LSM3 LSM4 LSM7 LSM8 LSS LTA4H LUC7L LUC7L2 LUC7L3 LYAR LYPLA1 M6PR MACROD1 MACROH2A1 MACROH2A2 MAFF MAGED2 MAGOH MAGT1 MAK MAK16 MANF MAP2K2 MAP4 MAP4K4 MAP7D3 MAPRE1 MARCKS MARCKSL1 MATR3 MAX MAZ MBD3 MCCC1 MCM2 MCM3 MCM4 MCM5 MCM6 MCM7 MCM8 MCTS1 MDC1 MDH1 MDH2 ME2 MEAF6 MECP2 MEN1 METAP1 METAP2 MFAP1 MGME1 MGST2 MGST3 MICOS13 MIF MKI67 MKRN2 MKRN3 MOB1B MOGS MOV10 MPC2 MPG MPHOSPH10 MPI MPRIP MPST MRI1 MROH8 MRPL1 MRPL10 MRPL11 MRPL12 MRPL13 MRPL15 MRPL39 MRPL40 MRPL44 MRPL50 MRPL53 MRPS16 MRPS18B MRPS21 MRPS22 MRPS25 MRPS26 MRPS27 MRPS30 MRPS31 MRPS33 MRPS34 MRPS5 MRPS9 MRTO4 MSH2 MSH6 MSI1 MSN MT-ATP6 MT-CO2 MTA1 MTA2 MTAP MTCH2 MTDH MTERF4 MTHFD1 MTPN MTREX MTX1 MTX2 MYBBP1A MYCBP MYDGF MYG1 MYH10 MYH14 MYH9 MYL12A MYL6 MYL6B MYLK3 NAA50 NACA NAE1 NAMPT NANS NAP1L1 NAP1L4 NAPA NAPB NARS1 NASP NAT10 NAXE NCAPD2 NCAPG NCAPH NCBP1 NCBP2 NCBP3 NDRG1 NDUFA10 NDUFA11 NDUFA12 NDUFA13 NDUFA2 NDUFA5 NDUFA6 NDUFA7 NDUFA8 NDUFA9 NDUFAB1 NDUFAF2 NDUFB9 NDUFS1 NDUFS2 NDUFS3 NDUFS6 NDUFS7 NDUFS8 NDUFV1 NDUFV2 NECTIN2 NEDD8 NEFL NEFM NELFB NFKBIL1 NHP2 NIFK NIPSNAP1 NIPSNAP2 NKRF NKX2-5 NME1-NME2 NME4 NMT1 NNT NOC2L NOC3L NOL10 NOL11 NOL6 NOL7 NOL8 NOLC1 NOMO2 NONO NOP10 NOP16 NOP2 NOP53 NOP56 NOP58 NPEPPS NPLOC4 NPM1 NPM3 NRAS NRF1 NSD3 NSDHL NSF NSFL1C NSMCE1 NSUN2 NT5DC2 NTMT1 NTPCR NUBP2 NUCB2 NUCKS1 NUCLEOLIN NUDC NUDCD2 NUDT16L1 NUDT21 NUDT5 NUMA1 NUP133 NUP155 NUP160 NUP205 NUP210 NUP35 NUP54 NUP88 NUP93 NUP98 NUTF2 NXF1 OAT OGDH OGFR OLA1 OPA1 OR10AG1 ORC5 OSBP2 OSBPL8 OSTC OTUB1 OXCT1 OXSR1 P3H1 P4HB PA2G4 PABPC1 PABPC4 PABPN1 PAFAH1B3 PAICS PAK1IP1 PAK4 PARK7 PARP1 PARP2 PCBP1 PCBP2 PCBP3 PCK2 PCMT1 PCNA PCNP PDAP1 PDCD10 PDCD11 PDCD4 PDCD6 PDCD6IP PDF PDHA1 PDHB PDHX PDIA3 PDIA4 PDIA6 PDLIM1 PDS5A PDS5B PDXK PDXP PEBP1 PEF1 PELO PELP1 PES1 PFAS PFDN2 PFN1 PFN2 PGAM5 PGD PGK1 PGLS PGM1 PGM3 PGRMC1 PGRMC2 PHB1 PHB2 PHF5A PHF6 PHGDH PI4K2A PIGS PIK3R2 PIN1 PIN4 PKM PKMYT1 PLEC PLIN3 PLK2 PLOD1 PLOD3 PLRG1 PLS3 PMPCA PMPCB PNN PNP PNPT1 POFUT1 POGLUT3 POLDIP3 POLR1B POLR1C POLR1G POLR2A POLR2H POLRMT POP1 POTEF PPA1 PPA2 PPAT PPIA PPIB PPIG PPIH PPIL1 PPIL3 PPIL4 PPM1B PPM1G PPP1CA PPP1CB PPP1CC PPP2R1A PPP2R1B PPP3CA PPP4R4 PPP5C PQBP1 PRC1 PRDX1 PRDX2 PRDX3 PRDX4 PRDX5 PRDX6 PREB PREP PRKAR2A PRKCSH PRKDC PRKRA PRMT1 PRMT5 PRP4K PRPF19 PRPF31 PRPF38B PRPF4 PRPF40A PRPF6 PRPF8 PRPS1 PRSS1 PSAP PSAT1 PSIP1 PSMA1 PSMA2 PSMA3 PSMA4 PSMA5 PSMA6 PSMA8 PSMB1 PSMB2 PSMB3 PSMB4 PSMB5 PSMB6 PSMC1 PSMC2 PSMC3 PSMC4 PSMC5 PSMC6 PSMD1 PSMD11 PSMD14 PSMD2 PSMD3 PSMD4 PSMD6 PSMD7 PSMD8 PSMD9 PSME2 PSME3 PSME3IP1 PSMF1 PSPC1 PTBP1 PTBP2 PTBP3 PTCD2 PTCD3 PTGES3 PTMA PTPA PTPMT1 PTPN1 PUF60 PUM1 PUM3 PVR PYCR1 PYCR2 PYGL PYM1 QKI RAB10 RAB11A RAB12 RAB13 RAB15 RAB1A RAB1B RAB2A RAB35 RAB5A RAB5C RAB6A RAB7A RAC2 RAC3 RACK1 RAD23B RAD50 RAE1 RALA RALY RALYL RAN RANBP1 RANBP2 RANBP3 RANBP6 RANGAP1 RAP1B RARS1 RBBP4 RBBP7 RBM10 RBM12B RBM14 RBM14-RBM4 RBM15 RBM15B RBM17 RBM22 RBM25 RBM26 RBM3 RBM39 RBM4 RBM7 RBM8A RBMX RBMXL1 RCC1 RCC2 RCL1 RCN1 RDH11 RDH13 RDX RECQL REXO4 RFC3 RFC4 RFC5 RFTN1 RHOA RHOB RHOG RHOT2 RIBC2 RIF1 RNASEH2B RNASEH2C RNASET2 RNF2 RNF214 RNF217 RNH1 RNPEP RNPS1 RO60 RPA1 RPA2 RPIA RPL10 RPL10A RPL11 RPL12 RPL13 RPL13A RPL14 RPL15 RPL17-C18orf32 RPL18 RPL18A RPL19 RPL21 RPL22 RPL23 RPL23A RPL24 RPL26 RPL27 RPL27A RPL28 RPL29 RPL3 RPL30 RPL31 RPL32 RPL35 RPL35A RPL36 RPL37A RPL38 RPL39 RPL4 RPL5 RPL6 RPL7 RPL7A RPL7L1 RPL8 RPLP0 RPLP1 RPLP2 RPN1 RPN2 RPRD1A RPRD1B RPS10 RPS11 RPS12 RPS13 RPS14 RPS15 RPS15A RPS16 RPS17 RPS18 RPS19 RPS2 RPS20 RPS21 RPS23 RPS24 RPS25 RPS26 RPS27 RPS27A RPS27L RPS28 RPS3 RPS3A RPS4X RPS5 RPS6 RPS7 RPS8 RPS9 RPSA RRAS2 RRBP1 RREB1 RRP12 RRP1B RRP8 RRP9 RSF1 RSL1D1 RSL24D1 RTCA RTCB RTN3 RTN4 RTRAF RUVBL1 RUVBL2 S100A10 S100A11 S100P SACM1L SACS SAE1 SAFB SAFB2 SAMHD1 SAMM50 SAP18 SAR1A SARNP SART1 SCAF4 SCARF2 SCCPDH SCFD1 SCML2 SCO1 SCP2 SCPEP1 SCRN1 SDHA SDHB SDHC SDR39U1 SEC11A SEC16A SEC22B SEC31A SEC61A1 SEC61A2 SEC63 SEH1L SEL1L SELENOH SENP3 SEPTIN7 SEPTIN8 SERBP1 SERPINH1 SET SF1 SF3A1 SF3A2 SF3A3 SF3B1 SF3B2 SF3B3 SF3B5 SF3B6 SFPQ SFXN1 SFXN3 SGTA SGTB SH3BGRL SH3GL1 SHMT1 SHMT2 SIX4 SLC12A2 SLC16A1 SLC1A5 SLC25A1 SLC25A10 SLC25A11 SLC25A12 SLC25A13 SLC25A24 SLC25A3 SLC25A4 SLC25A5 SLC29A1 SLC3A2 SLC4A7 SLC7A1 SLC7A5 SLC7A6 SLIRP SLK SLTM SMARCA5 SMARCB1 SMARCC1 SMARCC2 SMARCE1 SMC1A SMC2 SMC3 SMCHD1 SMN2 SMU1 SND1 SNED1 SNRNP200 SNRNP40 SNRNP70 SNRPA SNRPB2 SNRPC SNRPD1 SNRPD2 SNRPD3 SNRPE SNRPF SNRPG SNRPN SNU13 SNW1 SNX2 SOD1 SON SP3 SPAG9 SPTAN1 SPTBN1 SPTLC1 SRCAP SRI SRM SRP14 SRP68 SRP72 SRP9 SRPK1 SRPRA SRPRB SRRM2 SRRT SRSF1 SRSF10 SRSF11 SRSF12 SRSF2 SRSF3 SRSF4 SRSF5 SRSF6 SRSF7 SRSF9 SSB SSBP1 SSR1 SSR4 SSRP1 ST13 STAG2 STIP1 STMN1 STMN4 STOML2 STON2 STRAP STRBP STT3A STUB1 STX12 STX16 STX18 STX4 STXBP3 SUB1 SUCLA2 SUCLG1 SUCLG2 SUGT1 SUMF2 SUMO1 SUMO3 SUPT16H SUPV3L1 SURF4 SURF6 SUZ12 SYAP1 SYMPK SYNCRIP SYNJ2BP-COX16 TAF15 TAGLN2 TALDO1 TARBP2 TARDBP TARS1 TBC1D8 TBCA TBCB TBL3 TBR1 TCEA1 TCERG1 TCF25 TCOF1 TCP1 TDRKH TECR TES TEX10 TEX30 TFAM TFCP2 TFG TFRC THAP11 THOC2 THOC3 THOC6 THOP1 THRAP3 THUMPD2 THYN1 TIA1 TIMCC TIMM13 TIMM44 TIMM50 TIMM8A TIMM9 TIMMDC1 TKFC TKT TLN1 TM9SF3 TM9SF4 TMA16 TMCO1 TMED10 TMED4 TMED7-TICAM2 TMEM109 TMEM126A TMEM205 TMEM214 TMEM33 TMEM41A TMEM43 TMEM63B TMEM70 TMPO TMSB10 TMX1 TMX3 TNPO1 TNPO2 TOMM22 TOMM40 TOMM7 TOMM70 TONSL TOP1 TOP2A TOP2B TOR1AIP1 TP53 TPBG TPD52 TPD52L2 TPI1 TPM1 TPM3 TPM4 TPP1 TPR TPRKB TPT1 TRA2A TRA2B TRAM1 TRAP1 TRIM25 TRIM27 TRIM28 TRIM4 TRIR TRMT10C TRMT112 TRMT6 TSEN34 TSLIG1 TSNAX TSPO TTC5 TTLL12 TTLL13 TUBA1B TUBA3E TUBA4B TUBA8 TUBB TUBB4A TUBB4B TUBB6 TUBB8 TUFM TUT1 TWF2 TXN TXNDC17 TXNDC5 U2AF1 U2AF2 U2SURP UBA1 UBA2 UBA3 UBAP2L UBC UBE2I UBE2K UBE2M UBE2N UBE2O UBE2S UBE2V1 UBLCP1 UBP1 UBQLN1 UBQLN4 UBTF UBXN1 UCHL1 UFL1 UHRF1 UPF3B UQCC1 UQCR11 UQCRB UQCRC1 UQCRC2 UQCRFS1 UQCRH UQCRQ USO1 USP14 USP39 USP5 USP7 UTP15 UTP18 UTP20 UTP3 UTP4 VAMP2 VAMP3 VAPA VAPB VARS1 VASP VAT1 VBP1 VCL VCP VDAC1 VDAC2 VDAC3 VIM VRK1 VWA1 WARS1 WARS2 WBP11 WDR12 WDR18 WDR36 WDR43 WDR48 WDR75 WIZ WLS WTAP XPNPEP1 XPO1 XPOT XRCC1 XRCC5 XRCC6 XRN2 YARS1 YARS2 YBX1 YBX3 YWHAB YWHAE YWHAG YWHAH YWHAQ YWHAZ YY1 YY2 ZBTB24 ZC3H13 ZC3H14 ZC3H15 ZC3H18 ZC3H4 ZCRB1 ZEB1 ZMPSTE24 ZMYND8 ZNF143 ZNF280C ZNF3 ZNF316 ZNF326 ZNF346 ZNF384 ZNF512 ZNF687 ZNF74 ZNF746 ZNF787 ZNF90 ZRANB2 ZYX
Column: oncotarget-10-5632-s013.xlsx-mExo-Tat-R4-Unnamed_8
Caption: lines showed high reproducibility in terms of proteins/peptides yields across the samples (Supplementary Tables 1–**12**)

Genes (1828): AAAS AAMDC AAMP AARS1 AARS2 AASS ABCB7 ABCD3 ABCF1 ABCF2 ABCG1 ABHD10 ABHD14B ABRACL ACAA1 ACAA2 ACADM ACADSB ACADVL ACAT1 ACAT2 ACBD3 ACIN1 ACLY ACO2 ACOT1 ACOT2 ACOT7 ACP1 ACSL3 ACSL4 ACTA1 ACTA2 ACTB ACTBL2 ACTL6A ACTN1 ACTN3 ACTN4 ACTR1A ACTR2 ACTR3 ADAM9 ADAR ADH5 ADK ADNP ADRM1 ADSL AFDN AFG3L2 AGK AGPS AHCTF1 AHCY AHNAK AHSA1 AIFM1 AIMP1 AIP AK1 AK2 AK4 AK6 AKAP1 AKAP12 AKAP8L AKR1B1 ALB ALDH16A1 ALDH18A1 ALDH1A1 ALDH1B1 ALDH1L1 ALDH1L2 ALDH2 ALDH3A2 ALDH6A1 ALDH7A1 ALDH9A1 ALDOA ALDOC ALKBH5 ALYREF ANGEL2 ANKFY1 ANO5 ANP32A ANP32B ANP32E ANXA11 ANXA2 ANXA4 ANXA5 ANXA6 ANXA7 AP2B1 AP2M1 AP3D1 APEH APEX1 API5 APMAP APOBEC3C APRT AQR ARCN1 ARF3 ARFGAP3 ARHGDIA ARIH1 ARL1 ARL6IP5 ARPC1A ARPC4-TTLL3 ARPC5L ASNS ATAD1 ATAD3A ATAD3B ATF3 ATIC ATP11A ATP1A1 ATP1A3 ATP1B3 ATP2A2 ATP2B4 ATP4A ATP5F1A ATP5F1B ATP5F1C ATP5F1D ATP5IF1 ATP5ME ATP5MF ATP5MG ATP5PB ATP5PD ATP5PF ATP5PO ATP6V1B2 ATXN10 ATXN2L BAG6 BANF1 BANK1 BASP1 BAZ1B BCAP31 BCAS2 BCCIP BCL2L13 BCLAF1 BCS1L BICDL1 BID BLMH BLVRA BPI BPIFA3 BPNT1 BRD2 BRD3 BRD4 BRIX1 BSG BTF3 BUB3 BUD31 BYSL BZW1 C11orf98 C12orf43 C12orf57 C17orf75 C1QBP C1orf35 C21orf140 C8orf33 CA2 CA8 CACTIN CACYBP CAD CADM1 CALM3 CALR CALU CAMK2D CAMK2G CAND1 CANX CAP1 CAP2 CAPRIN1 CAPZA1 CARS1 CBR1 CBR3 CBS CBX1 CBX3 CBX5 CCAR2 CCDC124 CCDC47 CCDC51 CCDC86 CCT2 CCT3 CCT4 CCT5 CCT6A CCT7 CCT8 CD2BP2 CD9 CD99 CDC123 CDC37 CDC42 CDC50B CDC5L CDC73 CDCA5 CDCA8 CDH2 CDIPT CDK1 CDK16 CDK2 CDK2AP1 CDKN2A CDS2 CEBPZ CELF1 CENPC CENPK CENPV CETN2 CFAP157 CFAP20 CFL1 CHAF1B CHCHD3 CHD4 CHDH CHERP CHMP4B CHMP5 CHTOP CIAPIN1 CIRBP CKAP2 CKAP4 CKB CKMT1B CLASP2 CLIC1 CLINT1 CLPP CLTC CMAS CMBL CMC4 CMPK1 CNBP CNP CNPY2 CNTRL COLGALT1 COMT COPA COPB1 COPB2 COPG1 COPG2 COPS2 COPS3 COPS4 COPS5 COPS7A COPS7B CORO1B CORO1C COX17 COX4I1 COX5A COX5B COX6B1 COX6C COX7A2 COX7C COXFA4 CPN2 CPNE1 CPNE3 CPOX CPSF2 CPSF6 CPSF7 CPT2 CPVL CREB5 CRYZ CS CSE1L CSNK2A1 CSNK2A2 CSNK2B CSTF2 CTCF CTF1 CTH CTNNA1 CTNNB1 CTNND1 CTPS1 CTSD CTTN CUTA CWF19L1 CYB5A CYB5B CYB5R1 CYB5R3 CYC1 CYCS CYFIP1 CYFIP2 CYP4V2 DAP3 DARS1 DARS2 DAZAP1 DBT DCK DCTN1 DCTN2 DCTPP1 DDB1 DDN DDT DDX1 DDX17 DDX18 DDX20 DDX21 DDX23 DDX24 DDX27 DDX39A DDX3X DDX42 DDX46 DDX47 DDX5 DDX50 DDX52 DDX54 DDX56 DDX6 DEK DENR DES DFFA DHCR7 DHFR DHRS4 DHTKD1 DHX15 DHX30 DHX36 DHX9 DIS3 DIXDC1 DKC1 DLAT DLD DLK1 DLST DMAC2L DNAJA2 DNAJA3 DNAJC17 DNAJC8 DNAJC9 DNM1L DNTTIP2 DOLPP1 DPF2 DPM1 DPM3 DPY30 DR1 DRAP1 DRG1 DRG2 DSTN DTD1 DUT DYNC1H1 DYNC1I2 DYNC1LI1 DYNC2H1 DYNLL1 DYNLRB2 DYNLT1 E2F8 EBNA1BP2 ECH1 ECHS1 ECI1 ECI2 ECPAS EDC4 EEF1A1 EEF1A2 EEF1B2 EEF1D EEF1G EEF2 EFTUD2 EHMT2 EIF1AX EIF1AY EIF2A EIF2AK2 EIF2B1 EIF2B3 EIF2S1 EIF2S2 EIF2S3 EIF3A EIF3B EIF3C EIF3D EIF3E EIF3F EIF3G EIF3H EIF3I EIF3K EIF3L EIF4A1 EIF4A2 EIF4A3 EIF4B EIF4E EIF4E2 EIF4EBP1 EIF4G3 EIF4H EIF5 EIF5A EIF5B EIF6 ELAVL1 ELAVL2 EMC1 EMC2 EMD EMG1 ENAH ENO1 ENO2 ENO3 ENSA ENY2 EPB41L2 EPPK1 EPRS1 ERGIC3 ERH ERLIN1 ERLIN2 ERP29 ERP44 ESD ESF1 ESYT1 ETF1 ETFA ETFB ETFDH ETV2 EWSR1 EXOC1 EXOG EXOSC2 EXOSC4 EXOSC6 EXOSC8 EXOSC9 EZR F8A3 FAF2 FAM114A2 FAM50A FANCI FARSA FARSB FASN FASTKD4 FAU FBL FEN1 FERMT2 FH FHL1 FIS1 FKBP1A FKBP3 FKBP4 FKBP8 FLNA FLNB FLYWCH2 FMC1-LUC7L2 FMR1 FNBP4 FNTA FSCN1 FSIP2 FTO FTSJ3 FUBP1 FUBP3 FUS FXR1 FXR2 FYTTD1 G3BP1 GANAB GAPDH GAPDHS GAR1 GARIN2 GARNL3 GART GATAD2A GATAD2B GBA1 GCN1 GDI1 GDI2 GET3 GFM1 GFPT1 GFPT2 GGH GID8 GINS1 GK GLA GLB1 GLG1 GLO1 GLOD4 GLUD1 GLYR1 GMEB2 GMPPA GMPS GNA12 GNAS GNB1 GNB2 GNL2 GNL3 GNPAT GNPDA1 GNPNAT1 GOLGA2 GOLIM4 GOT1 GOT2 GPI GPRIN1 GPSM1 GPX4 GRHPR GRN GRPEL1 GRWD1 GSPT1 GSR GSTM2 GSTM3 GSTO1 GSTP1 GTF2F1 GTF2F2 GTF2I GTF3C4 GTPBP1 GTPBP4 H1-0 H1-10 H1-2 H1-3 H1-4 H1-6 H2AC21 H2AC25 H2AJ H2AX H2AZ2 H2BC11 H3-3B H3-7 H3C12 H3C13 H4C16 HACD3 HACL2 HADH HADHA HADHB HARS1 HBS1L HCCS HCFC1 HDAC2 HDDC2 HDGF HDGFL2 HDHD5 HDLBP HEATR1 HEXB HGH1 HGS HIBADH HINT1 HINT2 HIRIP3 HK1 HLA-B HMBS HMGA1 HMGA2 HMGB1 HMGB2 HMGB3 HMGCL HMGN2 HMGN5 HMGXB4 HMOX1 HNRNPA0 HNRNPA1 HNRNPA2B1 HNRNPA3 HNRNPAB HNRNPC HNRNPD HNRNPDL HNRNPF HNRNPH1 HNRNPH2 HNRNPH3 HNRNPK HNRNPL HNRNPLL HNRNPM HNRNPR HNRNPU HNRNPUL1 HOOK1 HP1BP3 HPRT1 HSD17B10 HSD17B12 HSD17B4 HSDL2 HSP90AA1 HSP90AB1 HSP90B1 HSPA1A HSPA1B HSPA4 HSPA4L HSPA5 HSPA6 HSPA8 HSPA9 HSPD1 HSPE1 HSPE1-MOB4 HSPH1 HTATSF1 HTRA2 HYOU1 IARS1 IARS2 IBTK IDE IDH1 IDH2 IDH3A IDH3B IDH3G IGBP1 IGF2BP1 IGF2BP2 IGF2BP3 IGSF9B IK ILF3 ILKAP IMMT IMPA1 IMPDH2 INTS3 IPO4 IPO5 IPO7 IQGAP1 IRAK1 ISOC2 ITSN1 IWS1 JAKMIP3 JPT1 JUN JUP KALRN KANSL2 KARS1 KCMF1 KCTD12 KEAP1 KHDRBS1 KHSRP KIAA1614 KIF1B KIF22 KIF5B KPNA1 KPNA2 KPNA4 KPNA6 KPNB1 KRI1 KRIT1 KRT18 KRT8 KRT84 KRTAP11-1 KTN1 LACTB LACTB2 LAMP2 LAMTOR1 LAMTOR3 LAP3 LARP1 LARP7 LARS1 LARS2 LAS1L LBR LDHA LDHAL6A LDHAL6B LDHB LENG8 LETM1 LIG3 LIMK2 LIN28B LIN7A LIN7C LMAN1 LMNA LMNB1 LMNB2 LOC102724023 LOC102724159 LONP1 LRPPRC LRRC1 LRRC40 LRRC47 LRRC59 LRRFIP1 LSM3 LSM4 LSM7 LSM8 LTA4H LUC7L2 LUC7L3 LYAR LYPLA1 MACROH2A1 MACROH2A2 MAGED2 MAGOH MAGT1 MAK16 MAP2K2 MAP4 MAP4K4 MAPK3 MAPRE1 MARCKS MARCKSL1 MARS2 MATR3 MAX MAZ MB21D2 MBD3 MCCC2 MCM2 MCM3 MCM4 MCM5 MCM6 MCM7 MCTS1 MDC1 MDH1 MDH2 ME2 MECP2 MED15 MED7 MEN1 METAP1 METAP2 METTL1 MFAP1 MGME1 MICOS13 MIF MIX23 MOGS MOV10 MPC1 MPC2 MPHOSPH10 MPI MPST MPV17 MRE11 MRI1 MRM3 MRPL1 MRPL10 MRPL11 MRPL12 MRPL15 MRPL17 MRPL19 MRPL24 MRPL28 MRPL3 MRPL33 MRPL37 MRPL38 MRPL39 MRPL40 MRPL41 MRPL44 MRPL46 MRPL48 MRPL50 MRPL53 MRPL58 MRPL9 MRPS16 MRPS22 MRPS25 MRPS26 MRPS27 MRPS30 MRPS31 MRPS34 MRPS5 MRTO4 MSH2 MSH6 MSI1 MSN MT-ATP8 MT-CO2 MT-ND1 MTA1 MTA2 MTAP MTCH1 MTCH2 MTDH MTERF4 MTHFD1 MTHFD1L MTHFD2 MTPN MTREX MTX1 MXD3 MYBBP1A MYCBP MYDGF MYG1 MYH10 MYH9 MYL6 MYL6B MYLK3 NAA10 NAA15 NAA50 NACA NAF1 NAMPT NANS NAP1L1 NAP1L4 NAPB NARS1 NASP NAT10 NAXE NCAPD2 NCAPG NCAPH NCBP2 NCBP3 NCOA5 NDEL1 NDRG1 NDUFA10 NDUFA11 NDUFA2 NDUFA5 NDUFA6 NDUFA7 NDUFA8 NDUFA9 NDUFAB1 NDUFAF4 NDUFB10 NDUFB8 NDUFB9 NDUFS1 NDUFS2 NDUFS3 NDUFS5 NDUFS6 NDUFS7 NDUFS8 NDUFV1 NDUFV2 NEDD8 NEFM NEK10 NELFCD NENF NEURL2 NFKBIL1 NHP2 NIFK NIP7 NIPSNAP1 NIPSNAP2 NKRF NME1 NME1-NME2 NME4 NMNAT1 NMT1 NMT2 NNT NOC4L NOL11 NOL6 NOL7 NOLC1 NOMO2 NONO NOP10 NOP2 NOP56 NOP58 NOXA1 NPEPPS NPLOC4 NPM1 NPM3 NRBP1 NRF1 NSDHL NSF NSFL1C NSUN2 NT5C NTMT1 NTPCR NUCB2 NUCKS1 NUCLEOLIN NUDC NUDCD2 NUDT21 NUDT5 NUMA1 NUP155 NUP160 NUP205 NUP210 NUP35 NUP54 NUP93 NUP98 NUSAP1 NUTF2 NVL NXF1 OAT OGA OGFR OLA1 OPA1 ORC2 ORC3 ORC5 OSTC OSTF1 OTUB1 OXCT1 P3H1 P4HB PA2G4 PABPC1 PABPC4 PABPN1 PAF1 PAFAH1B2 PAFAH1B3 PAICS PAK1IP1 PAK4 PARK7 PARP1 PAX3 PCBP1 PCBP2 PCBP3 PCK2 PCLO PCM1 PCMT1 PCNA PCNP PDAP1 PDCD11 PDCD2L PDCD5 PDCD6 PDCD6IP PDE12 PDHA1 PDHB PDHX PDIA3 PDIA4 PDIA6 PDLIM1 PDS5A PDS5B PDXK PDXP PEBP1 PEF1 PELO PELP1 PES1 PFAS PFDN2 PFDN6 PFN1 PFN2 PGAM5 PGD PGK1 PGLS PGM1 PGRMC1 PGRMC2 PHB1 PHB2 PHF5A PHF6 PHGDH PI4K2A PIN1 PITPNB PITRM1 PIWIL2 PKM PLAA PLCB3 PLEC PLIN3 PLOD3 PLPBP PLRG1 PLS3 PMPCA PMPCB PNLIPRP2 PNN PNP PNPT1 POFUT1 POGLUT3 POLB POLD1 POLDIP3 POLE3 POLR1C POLR2A POLR2E POLR3A POP1 POU5F1 PPA1 PPA2 PPAN-P2RY11 PPHLN1 PPIA PPIB PPIF PPIG PPIL1 PPIL3 PPIL4 PPM1B PPM1G PPP1CA PPP1CB PPP1CC PPP1R7 PPP1R8 PPP2CB PPP2R1A PPP2R1B PPP2R2D PPP4R4 PPP5C PPT1 PPWD1 PRC1 PRDX1 PRDX2 PRDX3 PRDX4 PRDX5 PRDX6 PREB PRKAG1 PRKAR2A PRKCSH PRKDC PRKG2 PRKRA PRMT1 PRMT5 PRP4K PRPF19 PRPF3 PRPF31 PRPF38A PRPF38B PRPF4 PRPF40A PRPF6 PRPF8 PRPS1 PRPSAP2 PRRT4 PRSS1 PSAP PSAT1 PSIP1 PSMA1 PSMA2 PSMA3 PSMA4 PSMA5 PSMA6 PSMA8 PSMB1 PSMB2 PSMB3 PSMB4 PSMB5 PSMB6 PSMC1 PSMC2 PSMC3 PSMC4 PSMC5 PSMC6 PSMD10 PSMD12 PSMD13 PSMD14 PSMD2 PSMD3 PSMD4 PSMD6 PSMD7 PSMD8 PSME2 PSME3 PSPC1 PSPH PTBP1 PTBP2 PTBP3 PTCD2 PTCD3 PTER PTGES2 PTGES3 PTMA PTPMT1 PTPN1 PTPN11 PUF60 PUM1 PUM3 PURA PUS1 PYCR1 PYGB PYGL PYM1 QDPR QTRT2 RAB10 RAB11A RAB15 RAB1A RAB1B RAB2A RAB35 RAB3GAP2 RAB5A RAB5B RAB5C RAB7A RABL6 RAC1 RAC2 RACK1 RAD21 RAD23B RAD50 RAE1 RALA RALY RALYL RAN RANBP1 RANBP2 RANBP6 RANGAP1 RAP1B RAP1GDS1 RAP2A RAP2C RARS1 RAVER1 RBBP4 RBBP7 RBM12 RBM12B RBM14 RBM14-RBM4 RBM15 RBM17 RBM22 RBM25 RBM26 RBM27 RBM3 RBM34 RBM39 RBM4 RBM44 RBM8A RBMX RBMXL1 RCC1 RCC2 RCN1 RDH11 RDH14 RECQL REXO2 REXO4 RFC2 RFC4 RFC5 RFK RHBDD2 RHOA RHOT2 RMDN3 RNASEH1 RNASEH2B RNF123 RNF2 RNH1 RNPEP RNPS1 RO60 RPA1 RPA2 RPA3 RPF2 RPIA RPL10 RPL10A RPL11 RPL12 RPL13 RPL13A RPL14 RPL15 RPL17-C18orf32 RPL18 RPL18A RPL21 RPL22 RPL23 RPL23A RPL24 RPL26 RPL27 RPL27A RPL28 RPL29 RPL3 RPL30 RPL31 RPL32 RPL34 RPL35 RPL35A RPL36 RPL37A RPL38 RPL39 RPL4 RPL5 RPL6 RPL7 RPL7A RPL7L1 RPL8 RPLP0 RPLP1 RPLP2 RPN1 RPN2 RPRD1A RPRD1B RPS10 RPS11 RPS12 RPS13 RPS14 RPS15 RPS15A RPS16 RPS17 RPS18 RPS19 RPS2 RPS20 RPS21 RPS23 RPS24 RPS25 RPS26 RPS27A RPS28 RPS29 RPS3 RPS3A RPS4X RPS5 RPS6 RPS7 RPS8 RPS9 RPSA RRBP1 RRP1 RRP1B RRP8 RRP9 RRS1 RSF1 RSL1D1 RTCA RTCB RTN3 RTN4 RTRAF RUVBL1 RUVBL2 S100A10 S100A11 S100P SAE1 SAFB SAMM50 SAP18 SARNP SART1 SBDS SCFD1 SCML2 SCO2 SCP2 SDHA SDHB SDHC SDR39U1 SEC13 SEC22B SEC23A SEC23B SEC24B SEC24C SEC31A SEC61A1 SEC61A2 SEC61B SEC63 SEH1L SEL1L SENP3 SEPTIN7 SEPTIN8 SERBP1 SERPINH1 SET SF1 SF3A1 SF3A2 SF3A3 SF3B1 SF3B2 SF3B3 SF3B5 SF3B6 SFPQ SFXN1 SFXN3 SGTA SH3BGRL SHMT1 SHMT2 SIX4 SKIC8 SLBP SLC12A2 SLC16A1 SLC1A5 SLC25A1 SLC25A10 SLC25A11 SLC25A13 SLC25A15 SLC25A24 SLC25A25 SLC25A3 SLC25A4 SLC25A5 SLC25A6 SLC29A1 SLC2A8 SLC3A2 SLC6A9 SLC7A1 SLC7A5 SLIRP SMARCA5 SMARCB1 SMARCC1 SMARCC2 SMARCE1 SMC1A SMC2 SMC3 SMC4 SMC6 SMN2 SMU1 SNAP29 SND1 SNRNP200 SNRNP40 SNRNP70 SNRPA SNRPA1 SNRPB2 SNRPC SNRPD1 SNRPD2 SNRPD3 SNRPE SNRPF SNRPG SNRPN SNU13 SNW1 SNX2 SNX3 SOD1 SON SPAG9 SPART SPCS2 SPEN SPTAN1 SPTBN1 SPTLC1 SRI SRM SRP14 SRP54 SRP68 SRP72 SRPK1 SRPRA SRPRB SRRM2 SRRT SRSF1 SRSF10 SRSF11 SRSF12 SRSF2 SRSF3 SRSF4 SRSF5 SRSF6 SRSF7 SRSF9 SSB SSBP1 SSR1 SSR4 SSRP1 ST13 STAG1 STAG2 STIP1 STK26 STMN1 STMN2 STOML2 STON2 STRAP STT3A STUB1 STX18 STXBP2 STXBP3 SUB1 SUCLA2 SUCLG1 SUMF2 SUMO1 SUMO3 SUN2 SUPT16H SUPT5H SUPV3L1 SURF4 SYNCRIP TAF15 TAF5 TAGLN2 TALDO1 TARDBP TARS1 TBCA TBCB TBCE TBL2 TBL3 TCEA1 TCERG1 TCF25 TCOF1 TCP1 TDRKH TERF2IP TES TEX10 TEX36 TFAM TFCP2 TFIP11 TGOLN2 THRAP3 THYN1 TIA1 TIAL1 TIGAR TIMCC TIMM10 TIMM10B TIMM13 TIMM23 TIMM44 TIMM50 TIMM8A TIMM9 TJP1 TKFC TKT TLN1 TM9SF4 TMED10 TMED4 TMED5 TMED7-TICAM2 TMED9 TMEM109 TMEM126A TMEM205 TMEM33 TMEM43 TMOD3 TMPO TMSB10 TMX1 TNNI1 TNPO1 TNPO2 TNPO3 TOMM22 TOMM34 TOMM40 TOMM5 TOMM6 TOMM7 TOMM70 TOP1 TOP2A TOP2B TOR1AIP1 TP53 TPBG TPD52L2 TPI1 TPM1 TPM3 TPP1 TPR TPRKB TPT1 TPX2 TRA2A TRA2B TRAP1 TREML1 TRIM28 TRIM4 TRIP13 TRIP6 TRIR TRMT10C TRMT112 TRMT6 TSEN34 TSFM TSLIG3B TSNAX TSPO TTLL5 TUBA1B TUBA4B TUBA8 TUBB TUBB4A TUBB4B TUBB6 TUBB8 TUBG1 TUFM TXLNA TXN TXNDC17 TXNDC5 TXNRD1 U2AF1 U2AF2 U2SURP UAP1 UBA1 UBA2 UBC UBE2D2 UBE2I UBE2M UBE2N UBE2O UBE2T UBE2V1 UBP1 UBQLN4 UBTF UBXN11 UCHL1 UCHL3 UCHL5 UCK2 UFD1 UFL1 UFM1 UGGT1 UHRF1 ULK3 UNC45A UPF1 UPF3B UQCC2 UQCR11 UQCRB UQCRC1 UQCRC2 UQCRFS1 UQCRH UQCRQ USF2 USO1 USP14 USP39 USP5 USP7 UTP15 UTP18 UTP3 UTP4 VAPB VARS1 VAT1 VBP1 VCL VCP VCPIP1 VDAC1 VDAC2 VDAC3 VIM VKORC1 VPS29 VPS35 VRK1 VTA1 VTN WARS1 WARS2 WBP11 WDFY1 WDFY3 WDR3 WDR36 WDR43 WDR5 WTAP XPNPEP1 XPNPEP3 XPO1 XPO5 XPO7 XRCC1 XRCC5 XRCC6 XRN2 YARS1 YBX1 YBX3 YLPM1 YTHDF3 YWHAB YWHAE YWHAG YWHAH YWHAQ YWHAZ ZC3H11A ZC3H13 ZC3H14 ZC3H15 ZC3H4 ZFR ZMPSTE24 ZMYND8 ZNF148 ZNF280C ZNF326 ZNF346 ZNF428 ZNF451 ZNF512 ZNF678 ZNF746 ZNF783 ZNF787 ZNF90 ZRANB2 ZW10 ZYX
Column: oncotarget-10-5632-s007.xlsx-IL6_Lamp2B-R2-Unnamed_8

Paper: PMC6771461 (part 4 of 6)
